Source: Rummagene, which extracts columns of genes from supplementary tables. Genes are given as human symbols even where the study used another organism, and not in the table's order.

Genes (10): CSAG1, USP7, UBE3A, TRIM27, SNRPN, VPS35, ATP10A, NPAP1, MKRN3, OXT
Column: ijms-27-01270.nxml-Table_3-Protein_Symbol

Genes (10): UBE2D2, UBE2L3, RAD23A, PSMD4, TSC2, UBE2D1, CTNNB1, DLG1, SCRIB, TP53
Column: ijms-27-01270.nxml-Table_6-Protein_Symbol

Paper: PMC12898306
